Source: Rummagene, which extracts columns of genes from supplementary tables. Genes are given as human symbols even where the study used another organism, and not in the table's order.

Genes (1722): A2M, A4GNT, AARS2, ABCA12, ABCB10, ABCC8, ABHD15, ABHD16B, ABI3BP, ABRAXAS2, ACAD9, ACADS, ACAN, ACAP2, ACAP3, ACOD1, ACOT11, ACOT6, ACP3, ACR, ACSBG2, ACSF3, ACTMAP, ACTR5, ADAD1, ADAD2, ADAM2, ADAM23, ADAM32, ADAM33, ADAM8, ADAMTS1, ADAMTS14, ADAMTS4, ADAMTSL2, ADAT1, ADCK5, ADCY10, ADCYAP1R1, ADGRA2, ADGRD1, ADGRE1, ADGRF5, ADGRG2, ADGRG3, ADGRG6, ADGRL4, ADH4, ADHFE1, ADNP2, ADTRP, AEBP1, AFF2, AFF3, AFM, AGMO, AGR2, AGRN, AGXT2, AHSG, AIP, AK8, AKAP1, AKAP12, AKAP3, AKAP6, AKAP9, AKNA, ALDH18A1, ALDH3A1, ALG12, ALPK3, ALPL, AMHR2, AMPH, ANAPC1, ANGEL1, ANGEL2, ANGPTL7, ANK1, ANKLE2, ANKMY2, ANKRD24, ANKRD33B, ANKRD40, ANKRD53, ANKS1A, ANLN, ANO2, ANO6, ANPEP, AOPEP, AP1AR, APAF1, APBB1IP, APBB3, APEH, APEX2, APOB, APOH, APPL2, AQP8, AQR, AR, ARHGAP17, ARHGAP20, ARHGAP21, ARHGAP29, ARHGAP30, ARHGAP32, ARHGEF11, ARHGEF12, ARHGEF17, ARID1B, ARID3A, ARID4B, ARMC2, ARMC9, ARNT, ARSK, ART1, ART3, ART4, ARVCF, ASAP1, ASB1, ASB10, ASB14, ASB17, ASH1L, ASRGL1, ASTE1, ASXL1, ATAD2, ATAD2B, ATE1, ATF1, ATF7IP, ATF7IP2, ATG2B, ATM, ATP10B, ATP12A, ATP13A4, ATP23, ATP6AP1, ATP7A, AURKA, AUTS2, AWAT2, AXL, AZIN2, B3GALT5, B4GALNT3, B4GALT1, B4GALT4, BAG4, BAG6, BAIAP3, BAK1, BAZ1A, BCDIN3D, BCL9, BCR, BDKRB2, BDP1, BEST3, BFSP1, BICD2, BICDL1, BLTP3A, BMAL2, BMP2K, BMPER, BNC1, BOD1L1, BPI, BPIFB1, BPNT1, BPTF, BRD1, BRD10, BRICD5, BSN, BTG4, BTN1A1, BUB1, BUD13, C10orf71, C10orf90, C11orf87, C14orf39, C14orf93, C16orf46, C19orf38, C1QB, C1QBP, C1orf116, C1orf198, C1orf94, C21orf58, C2CD3, C2orf69, C2orf72, C4BPA, C5, C5orf63, C6, C8B, C8orf33, CA14, CA2, CA9, CABYR, CACNA1E, CACNG5, CACNG6, CAGE1, CALD1, CALHM1, CALHM2, CAMK4, CAMSAP1, CAMTA2, CAPN10, CAPN15, CAPN5, CARMIL2, CARNS1, CASKIN2, CASP6, CASQ2, CASS4, CATSPER4, CATSPERB, CATSPERD, CBLC, CBR4, CCDC112, CCDC154, CCDC175, CCDC181, CCDC184, CCDC38, CCDC39, CCDC40, CCDC51, CCDC63, CCDC68, CCDC73, CCDC80, CCDC86, CCDC88B, CCDC88C, CCNA1, CCP110, CCRL2, CCSER2, CD109, CD164, CD22, CD2AP, CD40, CD48, CD5, CDC25C, CDC42BPB, CDC6, CDCA2, CDCA7L, CDH1, CDH17, CDH19, CDH4, CDHR2, CDHR3, CDK5RAP2, CDON, CDR2L, CELA1, CENATAC, CENPC, CEP104, CEP126, CEP128, CEP131, CEP164, CEP290, CEP44, CEP63, CEP68, CEP70, CEP89, CFAP100, CFAP126, CFAP157, CFAP20DC, CFAP251, CFAP43, CFAP52, CFAP53, CFAP61, CFAP65, CFI, CFLAR, CFTR, CHAD, CHAF1A, CHAT, CHD1L, CHD5, CHDH, CHFR, CHID1, CHLSN, CHMP7, CHRD, CHRNB3, CKAP2L, CLCN7, CLEC4E, CLEC4F, CLGN, CLIP3, CLMN, CLPB, CLSTN1, CMBL, CMKLR1, CNDP1, CNGB1, CNKSR1, CNNM3, CNOT12, CNTNAP4, CNTRL, CNTROB, COBL, COBLL1, COG1, COL12A1, COL14A1, COL15A1, COL16A1, COL18A1, COL19A1, COL1A2, COL22A1, COL23A1, COL24A1, COL4A2, COL4A6, COL5A2, COL6A6, COL8A1, COMMD3, COPG1, CORIN, CPAP, CPB2, CPD, CPED1, CPT2, CPZ, CRAMP1, CREB3, CRH, CRLS1, CROT, CRPPA, CRTAM, CRX, CRYBG1, CRYBG2, CRYBG3, CSF1R, CSF3R, CSN2, CTSO, CTSS, CTTNBP2NL, CUBN, CWC25, CWF19L2, CYP17A1, CYP1A1, CYP24A1, CYP4V2, CYP7B1, CYREN, DAB1, DAGLB, DAP3, DARS2, DBH, DBNDD2, DCHS2, DCK, DCLK2, DCLRE1A, DCST1, DCSTAMP, DDAH1, DDIAS, DDR2, DDRGK1, DDX18, DDX20, DDX27, DDX4, DDX60, DENND10, DENND1C, DENND2A, DEPDC5, DEPDC7, DGAT1, DGKH, DGKI, DHRS1, DHX34, DHX37, DHX57, DIAPH2, DIDO1, DIPK2B, DISP2, DKK2, DLEC1, DLGAP5, DLL1, DMRT3, DMRTA1, DMXL1, DNAAF11, DNAAF5, DNAAF9, DNAI2, DNMBP, DNTTIP2, DOCK1, DOCK2, DOK1, DOP1B, DPEP1, DPH7, DQX1, DRC5, DRC7, DRC9, DRD1, DRP2, DSC2, DSC3, DSCC1, DSG3, DTHD1, DTNBP1, DUOX2, DXO, DYDC2, DYNC2I1, DYRK3, DYSF, DZIP3, E2F7, EARS2, ECHS1, ECM1, ECSIT, EDRF1, EEPD1, EFCAB5, EFCAB6, EFCAB7, EGF, EGFLAM, EHBP1L1, EHMT1, EIF2AK2, EIF2AK3, EIF2AK4, EIF2B4, EIF4EBP1, EIF5B, ELAC2, ELANE, ELF4, ELMOD1, ELN, ELP4, EME1, EMILIN1, EMILIN2, EML4, ENOX1, ENPP3, ENTREP3, EP300, EPB42, EPG5, EPHB6, EPOR, EPRS1, EPS15, EPS8L1, EPS8L3, ERAL1, ERCC6, ERCC6L, ERI2, ERICH3, ERO1A, ESCO1, ESPL1, ESYT2, ETAA1, ETNPPL, ETV2, EVC, EXO1, EXOC8, EXOSC5, F10, F5, F8, FAAP100, FABP1, FABP6, FADS2, FAM114A1, FAM117A, FAM120B, FAM124A, FAM131C, FAM135B, FAM13A, FAM151A, FAM162A, FAM184B, FAM194C, FAM20C, FAM227A, FAM227B, FAM81B, FAN1, FANCC, FANCD2, FANCE, FANCG, FARS2, FASN, FASTKD1, FASTKD2, FAT2, FBH1, FBN2, FBXO42, FBXO5, FCER1A, FCSK, FDXR, FER1L6, FEZ1, FFAR2, FGA, FGD5, FGFRL1, FH, FHOD1, FIGNL2, FLAD1, FLT1, FMOD, FNDC1, FNDC8, FOXH1, FOXO4, FREM2, FRMD4B, FRMD8, FRY, FSD2, FSHR, GAA, GAB1, GAB3, GABRE, GABRQ, GALC, GALNT6, GANC, GAREM2, GARIN3, GAS2L2, GAS6, GASK1A, GATB, GBA2, GCC2, GCK, GCNT4, GDF15, GDF9, GDPD3, GEMIN4, GEMIN5, GEMIN8, GEN1, GET1, GFAP, GFI1, GLB1L, GLE1, GLMP, GLT1D1, GLTPD2, GMEB2, GNL1, GNPAT, GNRHR, GOLGA3, GOLGA4, GOLGB1, GOLIM4, GP6, GPANK1, GPAT2, GPIHBP1, GPNMB, GPR152, GPR153, GPR17, GPR183, GPR37, GPR55, GPRC5C, GPRIN3, GPT, GRAMD1B, GRAMD1C, GRAMD2B, GRHL3, GRWD1, GSE1, GSN, GSTCD, GSX2, GTF2IRD1, GTF3C1, GTF3C3, GTF3C5, GTPBP4, GUCA1B, GUCA2B, GUCY2D, HAAO, HABP4, HADHA, HAND1, HAPLN3, HDAC6, HEATR3, HEATR9, HECW1, HEG1, HELZ, HFM1, HGFAC, HIBCH, HIVEP3, HMGCR, HMOX2, HNRNPH1, HPD, HR, HRH3, HSD17B1, HSPG2, HTR1F, HTR3B, HTR5A, HTR7, HTT, HYAL3, HYLS1, IARS1, IARS2, IBA57, IBSP, ICOS, IDO1, IFNLR1, IFT54, IGF2R, IGSF1, IHO1, IKZF1, IL12RB1, IL12RB2, IL15, IL17F, IL18R1, IL1A, IL1R1, IL1RN, IL2, IL20RA, IL20RB, IL2RB, IL33R, IL40, IL4I1, IL5RA, IL7R, IMMP1L, IMMP2L, IMPG1, IMPG2, ING5, INO80D, INPP4B, INPP5D, INSRR, INSYN2A, INSYN2B, INTS1, INTS6, INTU, IP6K3, IQCB1, IQCE, IQCN, IQGAP3, IRAG1, IRAK1, ITGA10, ITGA2, ITGA3, ITIH2, ITIH5, ITPR2, ITPRIPL1, IZUMO1, JADE1, JAK3, JAM3, JCAD, JHY, KANK4, KANSL1L, KAT6A, KATNIP, KCNA1, KCNK10, KCNK4, KCNQ3, KHK, KIAA0319L, KIAA0408, KIAA0753, KIAA1328, KIAA1614, KIAA1671, KIF11, KIF15, KIF16B, KIF17, KIF18B, KIF20B, KIF22, KIF24, KLF17, KLHDC9, KLHL22, KLK5, KMT2A, KMT2C, KMT5B, KNDC1, KNL1, KREMEN2, KRT13, KRT78, KRT80, KRT84, L3HYPDH, L3MBTL2, LACTBL1, LAG3, LAMA1, LAMA3, LAMA4, LAMB3, LAMC3, LAMP1, LARGE2, LARP1, LARS1, LATS2, LAYN, LBP, LBR, LBX2, LCMT2, LCT, LDHD, LEMD1, LETM1, LGI2, LHX4, LIG1, LIG3, LIM2, LINGO4, LINS1, LIPC, LIPT1, LLGL1, LMAN1, LMO7, LMTK2, LONP1, LPIN1, LRATD1, LRATD2, LRFN2, LRIF1, LRIG3, LRIT2, LRRC2, LRRC56, LRRC63, LRRC66, LRRC69, LRRC7, LRRC71, LRRC8B, LRRCC1, LRRK1, LRRN4, LRTM2, LSAMP, LTBP2, LTF, LURAP1, LUZP2, LYPD4, LYST, MAGI1, MAK, MAMDC4, MANBA, MANSC4, MAP1B, MAP1S, MAP7D2, MAPT, MARCO, MAST4, MAVS, MBD1, MBD4, MBNL3, MBOAT4, MCAT, MCM10, MCM3AP, MCM9, MCTP1, MDC1, MEFV, MEGF11, MEGF6, MEI1, MEP1B, MEPCE, METTL4, MFAP3, MFAP4, MGAT5B, MIB2, MICOS13, MIEF2, MIS18BP1, MITD1, MLLT11, MLXIP, MMAA, MMAB, MMS22L, MMUT, MORC3, MORN3, MOV10, MPDZ, MPI, MPO, MPP4, MRE11, MRGPRF, MRM3, MRNIP, MRPL19, MRPL21, MRPL24, MRPS23, MRPS27, MRPS30, MRPS31, MRPS34, MRTFA, MSH3, MSH4, MST1, MTARC2, MTCL1, MTHFD1L, MTMR4, MTRES1, MTSS1, MVK, MYBL1, MYCBPAP, MYLK3, MYO15B, MYO18B, MYO1D, MYO1H, MYO5C, MYOCD, MYOM1, MYOM2, MYOM3, MYOZ3, MZB1, MZF1, NAF1, NAV3, NCAPD3, NCAPH, NCF4, NCKAP5, NCR1, NEDD1, NEDD4, NEDD9, NEIL2, NEIL3, NEK1, NEMF, NES, NEXMIF, NFKB1, NFX1, NGEF, NHSL1, NID2, NINL, NKPD1, NLRC5, NLRP5, NME9, NMI, NMNAT3, NNT, NOAZFP, NOC2L, NOC4L, NOD2, NOL10, NOXRED1, NPAT, NPFFR2, NR1D2, NRDE2, NRG1, NRK, NRP2, NRROS, NSUN2, NT5E, NTN5, NUAK2, NUDT17, NUGGC, NUMA1, NUP133, NUP160, NUP205, NUP210, NUP42, NUP85, NUP98, NUSAP1, NXPE3, NYAP1, ODAD1, OFD1, OGDHL, OGFOD1, OGFRL1, OMA1, OSBP2, OSBPL8, OSMR, OVGP1, OXCT1, OXNAD1, P3H1, P3H2, P3H3, PADI2, PALB2, PALM3, PAM, PAMR1, PAN3, PAPLN, PAPOLG, PAPPA, PAPPA2, PARD3, PARP14, PARVG, PASK, PCED1A, PDCL3, PDE4DIP, PDE9A, PDK4, PDLIM5, PDS5B, PDXDC1, PDXK, PDYN, PDZD2, PELP1, PER3, PERM1, PEX1, PEX13, PEX26, PEX5, PFAS, PGCKA1, PGM3, PHACTR1, PHC1, PHEX, PHF2, PHF3, PHLDB1, PHLDB3, PHRF1, PHTF1, PIANP, PIBF1, PIGG, PIGQ, PIGR, PIGW, PIK3R5, PINK1, PITRM1, PIWIL4, PKD2, PKHD1, PKHD1L1, PKIB, PKLR, PKP3, PLA2G1B, PLA2G2E, PLA2G4A, PLA2G4D, PLA2G4F, PLAU, PLBD1, PLCD4, PLCH1, PLCXD2, PLCZ1, PLEKHB1, PLEKHG2, PLEKHH1, PLEKHS1, PLIN5, PLPP7, PLTP, PLXNB2, PLXNC1, PM20D2, PML, PMS1, PNLIP, PNPLA8, POGK, POGLUT2, POLE4, POLI, POLK, POMC, POP4, POU2AF3, PPARGC1B, PPFIA4, PPFIBP1, PPIC, PPIG, PPM1K, PPP1R13B, PPP1R16A, PPP1R26, PPP1R3A, PPP1R3F, PPP6R1, PPP6R2, PPRC1, PRAM1, PRC1, PRDM13, PRDM14, PREX1, PRIMPOL, PRKAG3, PRKCA, PRMT7, PROC, PRR14L, PRR19, PRRC2B, PRSS53, PRSS55, PRSS8, PRUNE2, PSD3, PTCRA, PTGDR, PTGDR2, PTGFRN, PTGR1, PTH2R, PTPDC1, PTPN13, PTPN14, PTPN22, PTPRC, PTPRG, PTPRJ, PTPRQ, PTPRR, PUS3, PWWP3B, PXDN, PXK, PYCR3, PYGL, PYGM, QRICH2, QRSL1, QSER1, QSOX1, QTMAN, R3HCC1L, RAB3GAP1, RAB3GAP2, RABEP2, RABEPK, RABL6, RACGAP1, RAD18, RAD54L, RADX, RAG1, RAI14, RALGAPA2, RANBP3, RAPGEF1, RAPGEF3, RASGRP1, RASL11A, RASSF10, RASSF6, RBFA, RBM15, RBM19, RBM28, RBM33, RBM44, RBMS2, RBSN, RCC1L, RCCD1, RDH5, REC8, RECQL5, RELCH, RELL1, RELN, RELT, RENBP, RESF1, RETSAT, REV1, REXO1, REXO4, RFC1, RFFL, RFTN2, RFWD3, RGMB, RGS16, RGS3, RHBDD3, RHNO1, RIBC2, RIC3, RIF1, RIMBP2, RIPOR1, RIPOR3, RLF, RNASEL, RNF151, RNF17, RNF207, RNF6, ROBO4, RPAP1, RPGRIP1, RPP38, RPS19BP1, RRBP1, RREB1, RRP15, RRP1B, RTF2, RTL9, RUBCNL, RUSC1, RYR1, S100PBP, SACK1A, SACK1B, SACK1C, SACK1D, SACK1F, SAE1, SAMD11, SAMD4B, SAMHD1, SAXO5, SBF1, SCAP, SCGB3A2, SCML2, SCN10A, SCN4A, SCNN1G, SCYL3, SDC2, SDF2L1, SDK1, SDR42E1, SEC14L3, SEC14L5, SEC16A, SECISBP2, SELE, SELL, SEMA3B, SEMA4A, SEMA7A, SENP5, SENP6, SEPSECS, SERPINB2, SERPINB5, SERPIND1, SERPINE1, SERPINI2, SETD1B, SETX, SEZ6L, SFR1, SFTPB, SFTPD, SFXN4, SGCG, SGPP2, SGSH, SGSM1, SH3TC1, SHC3, SHLD1, SHROOM2, SHROOM3, SI, SIAE, SIAH3, SIGLEC1, SIGLEC15, SIM2, SIMC1, SIPA1L2, SKIC3, SLA2, SLAMF6, SLAMF8, SLC12A4, SLC13A2, SLC14A2, SLC15A1, SLC15A2, SLC16A14, SLC16A4, SLC16A5, SLC19A1, SLC1A5, SLC22A14, SLC22A16, SLC25A12, SLC25A24, SLC25A38, SLC25A40, SLC26A2, SLC27A6, SLC28A1, SLC2A2, SLC34A2, SLC36A2, SLC37A3, SLC38A11, SLC38A6, SLC39A12, SLC39A13, SLC39A4, SLC39A8, SLC44A4, SLC44A5, SLC45A1, SLC4A11, SLC5A10, SLC5A5, SLC5A8, SLC5A9, SLC6A19, SLC6A20, SLC75A1, SLC7A1, SLC7A11, SLC8A1, SLC9A7, SLK, SLX4, SMARCA5, SMARCAL1, SMC1B, SMCO1, SMG7, SMOC2, SMPDL3B, SNX17, SNX19, SNX31, SNX8, SNX9, SOAT1, SOAT2, SORBS1, SORCS3, SORL1, SOX9, SPACA1, SPACA3, SPAG16, SPAG17, SPARCL1, SPATA4, SPATA6, SPATA6L, SPATA7, SPATC1L, SPATS2, SPDL1, SPHK1, SPHKAP, SPICE1, SPIDR, SPMIP6, SPO11, SPOCD1, SPOCK1, SPR, SPRTN, SPTB, SRCIN1, SREBF2, SREK1, SSX2IP, ST18, ST3GAL1, ST6GALNAC4, STAM, STARD13, STARD8, STAT6, STEAP3, STIL, STIM2, STING1, STK10, STK32C, STK36, STKLD1, STMN2, STOM, STOX1, STRN, SUN1, SUOX, SVEP1, SVOPL, SYBU, SYCE1, SYCP1, SYCP2, SYCP2L, SYDE2, SYNE3, SYNGAP1, SYNJ2, SYNM, SYNPO2, SYNRG, SYT13, SYT16, SYT5, SYTL3, SYTL4, SYTL5, TAC1, TAC4, TAF1A, TAF1C, TAF5L, TAPBPL, TASL, TASOR, TBC1D2, TBC1D22A, TBC1D31, TBC1D9B, TBCB, TBCD, TDP2, TDRD1, TDRD12, TDRD6, TDRD9, TECPR2, TEDC1, TEKTL1, TELO2, TENM3, TENT5C, TEP1, TERB2, TERF2, TEX11, TEX14, TEX2, TEX26, TEX264, TG, TGFBR3, TGM3, THBS2, THOP1, THSD1, THSD7A, THUMPD2, TICRR, TIFAB, TINAGL1, TJP2, TKFC, TLE3, TLE6, TLR3, TLR7, TLR8, TMC4, TMC5, TMCO2, TMEM108, TMEM120B, TMEM125, TMEM130, TMEM131, TMEM132D, TMEM154, TMEM174, TMEM175, TMEM177, TMEM209, TMEM214, TMEM270, TMEM38A, TMEM38B, TMEM62, TMEM67, TMEM71, TMEM72, TMEM74B, TMEM87B, TMF1, TMPRSS15, TMPRSS9, TNFRSF11A, TNFRSF19, TNFRSF1B, TNFSF13B, TNFSF15, TNFSF8, TNN, TNNT1, TNR, TNRC18, TNRC6C, TNS3, TONSL, TOPAZ1, TOPBP1, TOR1AIP1, TOR1AIP2, TP53BP2, TP53TG5, TPD52L2, TPP1, TPR, TRAF2, TRANK1, TRAPPC11, TRAPPC12, TRAT1, TREML1, TRH, TRHDE, TRIM21, TRIM25, TRIM29, TRIM45, TRIM65, TRIM66, TRIML1, TRMT44, TROAP, TRPM4, TRPM6, TRPM8, TRPV5, TSC22D4, TSGA10IP, TSHZ2, TSLIG3C, TSPAN18, TSPAN31, TSPO, TSPOAP1, TTC12, TTC21A, TTC29, TTC3, TTC7A, TTF1, TTF2, TTLL1, TTYH2, TUBGCP3, TUBGCP6, TULP1, TUT7, TWF1, TXLNB, TYK2, UACA, UBA1, UBA7, UBAC1, UBE4A, UBXN1, UBXN10, UCHL1, UCP2, UFL1, UMODL1, UMPS, UNC45A, UNC79, UQCRB, URB1, UROC1, USHBP1, USP28, USP30, USP36, USP42, USP43, USP44, USP45, USP50, USP6NL, USPL1, UTP20, VARS2, VAX2, VCAM1, VCAN, VCL, VGLL1, VILL, VIPR2, VIT, VPS13A, VPS4B, VRK3, VSIG1, VSIG10L, VSIG2, VSIG8, VWA5B2, VWCE, VXN, WAS, WBP4, WDCP, WDHD1, WDR11, WDR18, WDR25, WDR4, WDR41, WDR46, WDR62, WDR72, WDR76, WDR90, WDR91, WFDC2, WHAMM, WHR1, WNK1, WNK2, XDH, XKRX, XRCC2, XYLT1, XYLT2, YBEY, YDJC, ZAR1L, ZBTB49, ZC3H12B, ZC3H12C, ZC3H3, ZC3HAV1, ZCCHC14, ZCCHC2, ZCCHC4, ZCCHC8, ZDHHC16, ZDHHC24, ZFAND2A, ZFAT, ZFC3H1, ZFPL1, ZFPM2, ZFYVE16, ZFYVE19, ZFYVE26, ZFYVE28, ZGLP1, ZHX3, ZMAT1, ZMAT4, ZMPSTE24, ZMYM5, ZMYND15, ZMYND19, ZNF185, ZNF219, ZNF236, ZNF263, ZNF366, ZNF395, ZNF407, ZNF408, ZNF438, ZNF446, ZNF516, ZNF541, ZNF592, ZNF638, ZNF687, ZNF711, ZNF750, ZNF777, ZNF786, ZNF791, ZNF804A, ZNF804B, ZNF831, ZNF839, ZNHIT2, ZNHIT6, ZP2, ZRANB3, ZSCAN20, ZSCAN25, ZW10
Column: mmc10.xlsx-Table_S9-Unnamed_22

Genes (981): AASDH, AASS, AATF, ABCA12, ABCA5, ABCC4, ABHD16B, ABTB2, ACAD9, ACADS, ACOT6, ACP1, ACSBG1, ACSF2, ADAM2, ADAM28, ADAM32, ADAMTS14, ADAMTS2, ADAMTS9, ADAMTSL4, ADARB1, ADCY10, ADCY3, ADD1, ADD3, ADGRD1, ADGRF5, ADIPOQ, ADNP2, AEBP1, AFMID, AFTPH, AGBL2, AGTPBP1, AGTR2, AHDC1, AKAP1, AKAP12, AKAP13, AKAP14, AKAP9, AKNA, AKR1A1, ALG12, ALG14, ALOX5, ALPK1, ALPK3, AMER1, ANKEF1, ANKLE2, ANKRD12, ANKRD6, ANKS3, ANO6, ANPEP, APOB, APPL2, ARFGAP1, ARFGEF3, ARHGAP21, ARHGAP29, ARHGAP31, ARHGEF15, ARHGEF26, ARHGEF28, ASCL4, ASH1L, ASXL2, ATAD5, ATF7IP2, ATP10B, ATP7B, ATPAF1, ATR, ATXN7, AWAT2, AZIN2, B4GALT1, BAG4, BAG5, BATF2, BAZ1B, BCAS3, BCDIN3D, BCL2L15, BCL9, BDP1, BFSP1, BIRC2, BMP15, BMP3, BMS1, BMX, BNIP2, BOC, BOD1L1, BPIFA3, BRDT, BRINP2, BTBD16, BTBD9, BTK, BUB1, C10orf71, C10orf90, C11orf42, C16orf46, C18orf21, C1D, C2orf72, C5orf34, C6orf136, CACNA1E, CACNG6, CAGE1, CALCOCO1, CARMIL2, CASP7, CASP8AP2, CASP9, CASS4, CATSPERB, CAVIN2, CBR3, CBY2, CCDC125, CCDC14, CCDC141, CCDC178, CCDC181, CCDC183, CCDC27, CCDC73, CCDC92, CCR5, CCRL2, CD101, CD180, CD19, CD22, CD48, CD5, CD80, CDC23, CDC25B, CDCA2, CDCA3, CDCA8, CDCP1, CDH4, CDHR2, CDK13, CDKL3, CEP126, CEP162, CEP20, CEP350, CEP43, CFAP300, CFAP53, CFAP95, CFAP97, CHCHD3, CHDH, CHFR, CHKA, CHM, CHRM5, CHRNA4, CHRNB3, CIMAP2, CLCN1, CLHC1, CLIP3, CLK4, CLMN, CMA1, CNGA2, CNOT12, CNTN2, CNTRL, COBLL1, COL10A1, COL18A1, COL19A1, COL24A1, COL27A1, COL3A1, COL4A2, COL6A6, COL9A1, COLGALT2, COMMD6, CORO1B, CP, CPB1, CPLX4, CPTP, CRACR2B, CRAT, CRCP, CRISP2, CROCC, CROT, CRYBG1, CRYBG3, CSF3R, CSMD2, CTSO, CTSS, CUL7, CUL9, CUTA, CUX2, CWF19L2, CYB5R4, CYP1A1, CYP27A1, CYP4V2, CYSTM1, CYTIP, DAB1, DCST1, DDIAS, DDX25, DDX55, DDX60, DEMA1, DENND2A, DERL3, DHCR7, DHRS7B, DHX38, DIS3L, DMBT1, DMP1, DNAAF11, DNAAF9, DNAI2, DNASE2B, DOK1, DOP1A, DPEP1, DPH2, DRC11, DRC4, DRC5, DRC7, DSC3, DSEL, DSG2, DSG3, DTX2, DUOX2, DYSF, E2F6, EARS2, ECRG4, EDN3, EFCAB5, EFHB, EHMT1, EIF3A, EIF4EBP1, ELMOD3, ELN, ELOVL2, EMILIN2, ENGASE, ENOPH1, ENPP3, EPB41L2, EPB41L3, EPB41L4A, EPHX1, EPRS1, ERAL1, ERICH3, ERLEC1, ERMARD, ESPL1, ESYT1, ESYT2, EVC, EVI5, EVPL, EXD1, F2RL1, F2RL2, FAAP100, FAAP24, FABP3, FAM114A1, FAM131C, FAM135B, FAM169A, FAM184B, FAM194C, FAM20C, FAM227A, FAM234B, FANCD2, FANCE, FANCF, FANCM, FAT2, FAT4, FBF1, FBLIM1, FCHO1, FGF5, FICD, FIRRM, FMN2, FNBP4, FNDC1, FOXJ1, FOXRED1, FREM2, FRK, FRMD3, FRMD4B, FRMPD4, FRY, FSCN2, FSIP1, FTSJ3, FYB1, G6PC2, GABRA6, GABRQ, GALNT5, GAS2L1, GASK1B, GCC2, GDF2, GEMIN5, GEMIN8, GEN1, GIMAP8, GINS4, GLB1L, GLE1, GLIPR1, GLT1D1, GMNC, GNS, GOLGA1, GOLGA3, GORASP1, GPANK1, GPAT2, GPR119, GPR17, GPR176, GPR37, GPRASP2, GPRC5A, GPRIN1, GPT, GRAMD1C, GRHL2, GRK6, GRN, GSTCD, GTF3C4, GTPBP4, GUCY2C, GZMK, HARS1, HAUS3, HAUS8, HCLS1, HDAC6, HECW2, HEPHL1, HERPUD1, HIPK4, HIVEP3, HJURP, HMOX2, HOXD12, HP1BP3, HPGD, HRH3, HTR1A, HYAL1, HYCC2, IBTK, ICAM5, ICE1, IDO2, IFIH1, IFNGR1, IFT27, IFT46, IFTAP, IGFALS, IGHMBP2, IGSF10, IGSF8, IKBKB, IL21R, IL22RA1, IL23R, IL7, IMMT, IMPG1, IMPG2, INCENP, INTS1, IQCN, IQGAP2, IRAG1, ITFG1, ITGB7, ITIH1, ITPKB, ITPR2, ITSN2, JMJD4, JMY, KANK4, KANSL1, KANSL1L, KASH5, KAT6B, KATNIP, KBTBD12, KCNK1, KCNQ3, KCNV2, KCTD19, KHNYN, KIAA0319L, KIAA0753, KIAA1328, KIF18A, KIF19, KIF1B, KIZ, KLC3, KLF11, KLHDC9, KMT2A, KMT2C, KNDC1, KNL1, KRT14, KRT4, KRT80, KTN1, LAMA1, LAMA2, LAMB1, LAMC2, LARS2, LATS1, LCT, LHFPL7, LHX5, LIF, LIPH, LLGL1, LMAN1, LMO7, LMTK2, LNPEP, LNX2, LPIN3, LPO, LRCH3, LRGUK, LRIT2, LRRC15, LRRC8B, LSAMP, LTBP2, LVRN, LYPD4, MAGI3, MAJIN, MAK, MAMDC4, MANBA, MANEA, MAP1A, MAP6, MARF1, MASP1, MAST4, MASTL, MATN2, MBOAT7, MCM3AP, MDFI, MEFV, MEGF6, MEP1A, MEP1B, METTL4, MFSD2A, MIDN, MINAR1, MIPOL1, MKI67, MLXIP, MMP27, MMUT, MNT, MOV10L1, MPHOSPH6, MPL, MPO, MRM2, MRM3, MRNIP, MROH2B, MRPS30, MS4A1, MTCL2, MTIF3, MTRES1, MTRR, MYBL1, MYBPC3, MYCBPAP, MYG1, MYLK3, MYO18B, MYO5C, MYO9A, MYOM2, MYOM3, MYRIP, MYT1, NCF1, NCKAP1L, NCKAP5, NCOA2, NCOR1, NCR1, NDC1, NEFM, NEK1, NEO1, NEU1, NFAM1, NFATC2IP, NFKBIB, NFRKB, NFX1, NHSL1, NIBAN1, NIN, NNT, NOD2, NODAL, NOP10, NPFFR2, NRCAM, NRIP1, NRROS, NSMCE4A, NUB1, NUFIP1, NUP133, NUP188, NUP210L, NUP62, NUP88, NUTM1, NXPH1, NXPH4, OFD1, OGDHL, OPLAH, ORC6, OSMR, P2RX6, PALM3, PAPLN, PARD6B, PARP12, PARP9, PASK, PATJ, PCDH18, PCM1, PDHX, PDILT, PDXDC1, PEAK1, PER3, PEX1, PFAS, PGLYRP2, PGM3, PHF3, PI4KA, PIDD1, PIF1, PIGB, PIK3IP1, PIK3R6, PIMREG, PIWIL2, PKHD1, PKHD1L1, PKLR, PLA2G2C, PLA2G4E, PLAUR, PLCB2, PLD6, PLEKHA5, PLEKHA7, PLEKHG2, PLIN4, PLPP5, PLXNB2, PNLDC1, PNPLA6, POC5, POFUT3, POLA2, POLE, POMT1, POR, POU2AF1, POU6F2, PPL, PPP1R13L, PPP1R15A, PPP1R16A, PPP1R37, PPP1R3A, PPP6R1, PPRC1, PRIMPOL, PRKD1, PRKRIP1, PROC, PRODH2, PROM1, PROM2, PRPF6, PRR14, PRRC2C, PRRT3, PRUNE2, PSAP, PSD3, PSMB1, PTCH2, PTPDC1, PTPRA, PTPRJ, PTPRZ1, PWWP2A, PWWP3A, PXDC1, PXDN, PYCR3, RAB11FIP2, RABEP2, RABEPK, RABL6, RACGAP1, RAD51AP1, RADX, RAPGEF3, RBFA, RBM19, RBM33, RBM44, RBP3, RDH12, REC114, RELN, RFC1, RFWD3, RGN, RGS16, RGS22, RHOF, RIC8A, RIF1, RIMBP2, RINL, RIPOR3, RNF17, RNF186, RNF19B, RNF20, RNF43, RPA1, RPAP3, RPP40, RREB1, RSPH6A, RSPO1, RTL9, RTN1, RTP4, RXYLT1, RYR1, S100A8, SACK1B, SACK1F, SACK1G, SACK1H, SCAP, SCAPER, SCML2, SCN10A, SCN1A, SCN3A, SCN4A, SCRN1, SDK1, SDR16C5, SEC14L3, SEC16A, SEC16B, SECISBP2, SELPLG, SEMA3B, SERINC5, SERPINB10, SERPINB2, SERPINB8, SETDB1, SETX, SFSWAP, SFTPC, SFTPD, SH3BP2, SH3TC1, SH3TC2, SHBG, SHCBP1L, SHMT1, SHOC1, SI, SIAH3, SIGLEC1, SIGLEC15, SIMC1, SLC12A8, SLC16A7, SLC16A9, SLC25A12, SLC27A2, SLC28A1, SLC29A3, SLC36A1, SLC36A2, SLC39A12, SLC39A14, SLC44A4, SLC4A4, SLC51B, SLC5A12, SLC5A8, SLC60A1, SLC6A14, SLC71A2, SLC7A1, SLC7A11, SLC7A2, SLCO2B1, SMARCA5, SMARCD2, SMCR8, SMG5, SNAPC3, SNAPC5, SOAT2, SORCS3, SPAG16, SPARCL1, SPAST, SPATA21, SPATC1, SPATS2, SPIDR, SPINK6, SPMAP1, SPNS3, SPOCD1, SPOCK2, SPR, SPTA1, SPTB, SPTBN2, SRD5A3, SRL, SSH3, ST6GALNAC2, ST6GALNAC5, STAB2, STAP2, STARD8, STK10, STKLD1, STOX1, STRA8, SUCLA2, SUCO, SULF2, SUN2, SV2B, SWT1, SYCN, SYCP2, SYK, SYNE3, SYNJ2, SYNM, SYTL1, SZT2, TAF5L, TBC1D20, TBP, TC2N, TDRD1, TDRD12, TDRD7, TECPR1, TECPR2, TEFM, TELO2, TENT4A, TERT, TESK2, TESMIN, TET2, TEX11, TEX14, TEX36, TGFBRAP1, THBS2, THEMIS2, THSD1, TICRR, TIMM50, TINAGL1, TIPIN, TLR1, TLR2, TM4SF5, TM9SF2, TMC8, TMEM132D, TMEM175, TMEM181, TMEM245, TMEM45B, TMEM79, TNFAIP2, TNIP2, TNN, TNRC18, TOGARAM1, TONSL, TOP2A, TP53, TPCN2, TPD52L2, TPST2, TRANK1, TREM2, TRIM21, TRIM29, TRIM3, TRIM42, TRIM66, TRIML1, TRMT1L, TRPC4, TRPC7, TRPM6, TRPT1, TSC1, TSC22D1, TSGA10IP, TSPAN12, TTC19, TTC27, TTC7A, TTC8, TUBGCP5, TULP3, TUT7, TWNK, TXNDC11, TYRP1, UACA, UBAP1, UBE3C, UGGT1, UGGT2, USP10, USP11, USP37, USPL1, VARS1, VARS2, VIL1, VIPR1, VIT, VPS13A, VPS35L, VPS37C, VPS52, VWCE, VWF, WARS2, WDR11, WDR25, WDR36, WDR46, WDR55, WDR70, WDR72, WDR76, WDR90, WFIKKN1, WHAMM, WNK1, WNK2, WRAP53, WRN, XDH, XPC, XPNPEP2, XRCC3, XRCC4, XRN1, YJU2B, ZBED4, ZBTB17, ZC2HC1A, ZC2HC1B, ZC3H12A, ZC3H8, ZCCHC2, ZCCHC8, ZDHHC13, ZDHHC8, ZEB1, ZFAND2A, ZFAT, ZFPM2, ZFYVE19, ZHX3, ZKSCAN5, ZMYND12, ZNF236, ZNF316, ZNF335, ZNF366, ZNF397, ZNF445, ZNF451, ZNF462, ZNF467, ZNF526, ZNF541, ZNF593, ZNF646, ZNF655, ZNF786, ZNF791, ZNF839, ZNHIT2, ZSCAN10, ZWINT
Column: mmc10.xlsx-Table_S9-Unnamed_24

Genes (981): AASDH, AASS, AATF, ABCA12, ABCA5, ABCC4, ABHD16B, ABTB2, ACAD9, ACADS, ACOT6, ACP1, ACSBG1, ACSF2, ADAM2, ADAM28, ADAM32, ADAMTS14, ADAMTS2, ADAMTS9, ADAMTSL4, ADARB1, ADCY10, ADCY3, ADD1, ADD3, ADGRD1, ADGRF5, ADIPOQ, ADNP2, AEBP1, AFMID, AFTPH, AGBL2, AGTPBP1, AGTR2, AHDC1, AKAP1, AKAP12, AKAP13, AKAP14, AKAP9, AKNA, AKR1A1, ALG12, ALG14, ALOX5, ALPK1, ALPK3, AMER1, ANKEF1, ANKLE2, ANKRD12, ANKRD6, ANKS3, ANO6, ANPEP, APOB, APPL2, ARFGAP1, ARFGEF3, ARHGAP21, ARHGAP29, ARHGAP31, ARHGEF15, ARHGEF26, ARHGEF28, ASCL4, ASH1L, ASXL2, ATAD5, ATF7IP2, ATP10B, ATP7B, ATPAF1, ATR, ATXN7, AWAT2, AZIN2, B4GALT1, BAG4, BAG5, BATF2, BAZ1B, BCAS3, BCDIN3D, BCL2L15, BCL9, BDP1, BFSP1, BIRC2, BMP15, BMP3, BMS1, BMX, BNIP2, BOC, BOD1L1, BPIFA3, BRDT, BRINP2, BTBD16, BTBD9, BTK, BUB1, C10orf71, C10orf90, C11orf42, C16orf46, C18orf21, C1D, C2orf72, C5orf34, C6orf136, CACNA1E, CACNG6, CAGE1, CALCOCO1, CARMIL2, CASP7, CASP8AP2, CASP9, CASS4, CATSPERB, CAVIN2, CBR3, CBY2, CCDC125, CCDC14, CCDC141, CCDC178, CCDC181, CCDC183, CCDC27, CCDC73, CCDC92, CCR5, CCRL2, CD101, CD180, CD19, CD22, CD48, CD5, CD80, CDC23, CDC25B, CDCA2, CDCA3, CDCA8, CDCP1, CDH4, CDHR2, CDK13, CDKL3, CEP126, CEP162, CEP20, CEP350, CEP43, CFAP300, CFAP53, CFAP95, CFAP97, CHCHD3, CHDH, CHFR, CHKA, CHM, CHRM5, CHRNA4, CHRNB3, CIMAP2, CLCN1, CLHC1, CLIP3, CLK4, CLMN, CMA1, CNGA2, CNOT12, CNTN2, CNTRL, COBLL1, COL10A1, COL18A1, COL19A1, COL24A1, COL27A1, COL3A1, COL4A2, COL6A6, COL9A1, COLGALT2, COMMD6, CORO1B, CP, CPB1, CPLX4, CPTP, CRACR2B, CRAT, CRCP, CRISP2, CROCC, CROT, CRYBG1, CRYBG3, CSF3R, CSMD2, CTSO, CTSS, CUL7, CUL9, CUTA, CUX2, CWF19L2, CYB5R4, CYP1A1, CYP27A1, CYP4V2, CYSTM1, CYTIP, DAB1, DCST1, DDIAS, DDX25, DDX55, DDX60, DEMA1, DENND2A, DERL3, DHCR7, DHRS7B, DHX38, DIS3L, DMBT1, DMP1, DNAAF11, DNAAF9, DNAI2, DNASE2B, DOK1, DOP1A, DPEP1, DPH2, DRC11, DRC4, DRC5, DRC7, DSC3, DSEL, DSG2, DSG3, DTX2, DUOX2, DYSF, E2F6, EARS2, ECRG4, EDN3, EFCAB5, EFHB, EHMT1, EIF3A, EIF4EBP1, ELMOD3, ELN, ELOVL2, EMILIN2, ENGASE, ENOPH1, ENPP3, EPB41L2, EPB41L3, EPB41L4A, EPHX1, EPRS1, ERAL1, ERICH3, ERLEC1, ERMARD, ESPL1, ESYT1, ESYT2, EVC, EVI5, EVPL, EXD1, F2RL1, F2RL2, FAAP100, FAAP24, FABP3, FAM114A1, FAM131C, FAM135B, FAM169A, FAM184B, FAM194C, FAM20C, FAM227A, FAM234B, FANCD2, FANCE, FANCF, FANCM, FAT2, FAT4, FBF1, FBLIM1, FCHO1, FGF5, FICD, FIRRM, FMN2, FNBP4, FNDC1, FOXJ1, FOXRED1, FREM2, FRK, FRMD3, FRMD4B, FRMPD4, FRY, FSCN2, FSIP1, FTSJ3, FYB1, G6PC2, GABRA6, GABRQ, GALNT5, GAS2L1, GASK1B, GCC2, GDF2, GEMIN5, GEMIN8, GEN1, GIMAP8, GINS4, GLB1L, GLE1, GLIPR1, GLT1D1, GMNC, GNS, GOLGA1, GOLGA3, GORASP1, GPANK1, GPAT2, GPR119, GPR17, GPR176, GPR37, GPRASP2, GPRC5A, GPRIN1, GPT, GRAMD1C, GRHL2, GRK6, GRN, GSTCD, GTF3C4, GTPBP4, GUCY2C, GZMK, HARS1, HAUS3, HAUS8, HCLS1, HDAC6, HECW2, HEPHL1, HERPUD1, HIPK4, HIVEP3, HJURP, HMOX2, HOXD12, HP1BP3, HPGD, HRH3, HTR1A, HYAL1, HYCC2, IBTK, ICAM5, ICE1, IDO2, IFIH1, IFNGR1, IFT27, IFT46, IFTAP, IGFALS, IGHMBP2, IGSF10, IGSF8, IKBKB, IL21R, IL22RA1, IL23R, IL7, IMMT, IMPG1, IMPG2, INCENP, INTS1, IQCN, IQGAP2, IRAG1, ITFG1, ITGB7, ITIH1, ITPKB, ITPR2, ITSN2, JMJD4, JMY, KANK4, KANSL1, KANSL1L, KASH5, KAT6B, KATNIP, KBTBD12, KCNK1, KCNQ3, KCNV2, KCTD19, KHNYN, KIAA0319L, KIAA0753, KIAA1328, KIF18A, KIF19, KIF1B, KIZ, KLC3, KLF11, KLHDC9, KMT2A, KMT2C, KNDC1, KNL1, KRT14, KRT4, KRT80, KTN1, LAMA1, LAMA2, LAMB1, LAMC2, LARS2, LATS1, LCT, LHFPL7, LHX5, LIF, LIPH, LLGL1, LMAN1, LMO7, LMTK2, LNPEP, LNX2, LPIN3, LPO, LRCH3, LRGUK, LRIT2, LRRC15, LRRC8B, LSAMP, LTBP2, LVRN, LYPD4, MAGI3, MAJIN, MAK, MAMDC4, MANBA, MANEA, MAP1A, MAP6, MARF1, MASP1, MAST4, MASTL, MATN2, MBOAT7, MCM3AP, MDFI, MEFV, MEGF6, MEP1A, MEP1B, METTL4, MFSD2A, MIDN, MINAR1, MIPOL1, MKI67, MLXIP, MMP27, MMUT, MNT, MOV10L1, MPHOSPH6, MPL, MPO, MRM2, MRM3, MRNIP, MROH2B, MRPS30, MS4A1, MTCL2, MTIF3, MTRES1, MTRR, MYBL1, MYBPC3, MYCBPAP, MYG1, MYLK3, MYO18B, MYO5C, MYO9A, MYOM2, MYOM3, MYRIP, MYT1, NCF1, NCKAP1L, NCKAP5, NCOA2, NCOR1, NCR1, NDC1, NEFM, NEK1, NEO1, NEU1, NFAM1, NFATC2IP, NFKBIB, NFRKB, NFX1, NHSL1, NIBAN1, NIN, NNT, NOD2, NODAL, NOP10, NPFFR2, NRCAM, NRIP1, NRROS, NSMCE4A, NUB1, NUFIP1, NUP133, NUP188, NUP210L, NUP62, NUP88, NUTM1, NXPH1, NXPH4, OFD1, OGDHL, OPLAH, ORC6, OSMR, P2RX6, PALM3, PAPLN, PARD6B, PARP12, PARP9, PASK, PATJ, PCDH18, PCM1, PDHX, PDILT, PDXDC1, PEAK1, PER3, PEX1, PFAS, PGLYRP2, PGM3, PHF3, PI4KA, PIDD1, PIF1, PIGB, PIK3IP1, PIK3R6, PIMREG, PIWIL2, PKHD1, PKHD1L1, PKLR, PLA2G2C, PLA2G4E, PLAUR, PLCB2, PLD6, PLEKHA5, PLEKHA7, PLEKHG2, PLIN4, PLPP5, PLXNB2, PNLDC1, PNPLA6, POC5, POFUT3, POLA2, POLE, POMT1, POR, POU2AF1, POU6F2, PPL, PPP1R13L, PPP1R15A, PPP1R16A, PPP1R37, PPP1R3A, PPP6R1, PPRC1, PRIMPOL, PRKD1, PRKRIP1, PROC, PRODH2, PROM1, PROM2, PRPF6, PRR14, PRRC2B, PRRC2C, PRRT3, PRUNE2, PSAP, PSD3, PSMB1, PTCH2, PTPDC1, PTPRA, PTPRJ, PTPRZ1, PWWP2A, PXDC1, PXDN, PYCR3, RAB11FIP2, RABEP2, RABEPK, RABL6, RACGAP1, RAD51AP1, RADX, RAPGEF3, RBFA, RBM19, RBM33, RBM44, RBP3, RDH12, REC114, RELN, RFC1, RFWD3, RGN, RGS16, RGS22, RHOF, RIC8A, RIF1, RIMBP2, RINL, RIPOR3, RNF17, RNF186, RNF19B, RNF20, RNF43, RPA1, RPAP3, RPP40, RREB1, RSPH6A, RSPO1, RTL9, RTN1, RTP4, RXYLT1, RYR1, S100A8, SACK1B, SACK1F, SACK1G, SACK1H, SCAP, SCAPER, SCML2, SCN10A, SCN1A, SCN3A, SCN4A, SCRN1, SDK1, SDR16C5, SEC14L3, SEC16A, SEC16B, SECISBP2, SELPLG, SEMA3B, SERINC5, SERPINB10, SERPINB2, SERPINB8, SETDB1, SETX, SFSWAP, SFTPC, SFTPD, SH3BP2, SH3TC1, SH3TC2, SHBG, SHCBP1L, SHMT1, SHOC1, SI, SIAH3, SIGLEC1, SIGLEC15, SIMC1, SLC12A8, SLC16A7, SLC16A9, SLC25A12, SLC27A2, SLC28A1, SLC29A3, SLC36A1, SLC36A2, SLC39A12, SLC39A14, SLC44A4, SLC4A4, SLC51B, SLC5A12, SLC5A8, SLC60A1, SLC6A14, SLC71A2, SLC7A1, SLC7A11, SLC7A2, SLCO2B1, SMARCA5, SMARCD2, SMCR8, SMG5, SNAPC3, SNAPC5, SOAT2, SORCS3, SPAG16, SPARCL1, SPAST, SPATA21, SPATC1, SPATS2, SPIDR, SPINK6, SPMAP1, SPNS3, SPOCD1, SPOCK2, SPR, SPTA1, SPTB, SPTBN2, SRD5A3, SRL, SSH3, ST6GALNAC2, ST6GALNAC5, STAB2, STAP2, STARD8, STK10, STKLD1, STOX1, STRA8, SUCLA2, SUCO, SULF2, SUN2, SV2B, SWT1, SYCN, SYCP2, SYK, SYNE3, SYNJ2, SYNM, SYTL1, SZT2, TAF5L, TBC1D20, TBP, TC2N, TDRD1, TDRD12, TDRD7, TECPR1, TECPR2, TEFM, TELO2, TENT4A, TERT, TESK2, TESMIN, TET2, TEX11, TEX14, TEX36, TGFBRAP1, THBS2, THEMIS2, THSD1, TICRR, TIMM50, TINAGL1, TIPIN, TLR1, TLR2, TM4SF5, TM9SF2, TMC8, TMEM132D, TMEM175, TMEM181, TMEM245, TMEM45B, TMEM79, TNFAIP2, TNIP2, TNN, TNRC18, TOGARAM1, TONSL, TOP2A, TP53, TPCN2, TPD52L2, TPST2, TRANK1, TREM2, TRIM21, TRIM29, TRIM3, TRIM42, TRIM66, TRIML1, TRMT1L, TRPC4, TRPC7, TRPM6, TRPT1, TSC1, TSC22D1, TSGA10IP, TSPAN12, TTC19, TTC27, TTC7A, TTC8, TUBGCP5, TULP3, TUT7, TWNK, TXNDC11, TYRP1, UACA, UBAP1, UBE3C, UGGT1, UGGT2, USP10, USP11, USP37, USPL1, VARS1, VARS2, VIL1, VIPR1, VIT, VPS13A, VPS35L, VPS37C, VPS52, VWCE, VWF, WARS2, WDR11, WDR25, WDR36, WDR46, WDR55, WDR70, WDR72, WDR76, WDR90, WFIKKN1, WHAMM, WNK1, WNK2, WRAP53, WRN, XDH, XPC, XPNPEP2, XRCC3, XRCC4, XRN1, YJU2B, ZBED4, ZBTB17, ZC2HC1A, ZC2HC1B, ZC3H12A, ZC3H8, ZCCHC2, ZCCHC8, ZDHHC13, ZDHHC8, ZEB1, ZFAND2A, ZFAT, ZFPM2, ZFYVE19, ZHX3, ZKSCAN5, ZMYND12, ZNF236, ZNF316, ZNF335, ZNF366, ZNF397, ZNF445, ZNF451, ZNF462, ZNF467, ZNF526, ZNF541, ZNF593, ZNF646, ZNF655, ZNF786, ZNF791, ZNF839, ZNHIT2, ZSCAN10, ZWINT
Column: mmc10.xlsx-Table_S9-Unnamed_25

Paper: PMC8980745 (part 10 of 35)
